Gene lists read by software from the paper's tables and supplementary files (Rummagene). Names were converted to human gene symbols, whatever the organism studied; row order is not kept.

Genes (1093): CUTA, BANF1, PFN1, CNDP2, SYNM, GFUS, LDHA, PEA15, RAP2B, FMOD, PRMT5, ARPC1A, ARF1, ITGAM, CANX, RAD23A, NAP1L1, DGKA, PSMB3, F10, FRZB, HLA-DQA1, ITGB2, ACTN1, SPTA1, HNRNPF, CS, SQOR, CNN2, APRT, APCS, QSOX1, STAT1, UQCRC2, PRDX3, LTA4H, DDX3X, MMP7, TMED9, GSTT1, EIF4H, FKBP1A, CD5L, IGFBP2, PDLIM1, EIF4A1, BKGD, EEF1B2, ECM1, NARS1, THBS2, ATP5PO, PSMD6, LUM, APOC3, WARS1, AK1, PFN2, MYO1D, PAFAH1B1, LSP1, ZBTB40, XRCC6, CLU, SNRPE, PSMD2, CD9, LAMA2, CCN5, CAV2, DPYSL3, CTSZ, HPX, CMBL, C8G, SOD2, CCT4, PLTP, DCTN1, CD44, DYNC1H1, CAST, THBS1, HPRT1, LRG1, PEBP1, SPR, MVP, EIF2B2, DSTN, ACO1, DCN, TFPI, CAPG, IGF2R, ETFB, LTBP1, ATIC, FABP4, GM2A, HADHA, TSPO, VDAC1, LAMB2, RAB1A, CHST14, PSMB10, CLEC3B, CALR, VASP, RCN2, SBSPON, ELANE, CFL1, ABHD14B, PCBP1, ACTG2, LTBP2, CNN3, BGN, FIS1, HSPB7, TGFBI, PCOLCE2, EPHX1, DBI, GPNMB, COL6A3, GSR, PON2, CSF1R, PRPSAP1, LPA, ARHGDIA, SERPINA4, FBLN1, ACP1, COL18A1, HADHB, COX5A, PDLIM7, EIF6, FHL2, HAPLN1, PABPC1, NIBAN1, DBNL, SLC25A11, CCDC80, AEBP1, CD59, GNAS, ANP32B, ADAMDEC1, ATP6V1H, CPQ, SFXN3, PEPD, NPC2, GDI1, AHSP, RAN, COMMD5, APEH, PPP1CB, AHNAK, HMOX1, MPST, ARHGAP1, SLC25A24, ATP6V1A, AMBP, POSTN, ANXA5, ALDOA, LGALS3, C6, EFEMP2, GDF15, HNRNPA1, SPTAN1, PRG2, MAP1B, CAP1, MYH9, HMGB1, PSMB1, PHB1, SLC4A1, ARHGDIB, PLAA, HBA2, MFAP2, H1-2, APOF, HLA-DRB5, ACADVL, ACLY, AHSG, SLMAP, HEBP2, ITIH1, PGK1, IGFBP3, TOM1L2, ACO2, SNRPD3, SLC2A1, FCN3, PSMD3, P4HB, PGLYRP2, ATP5MGL, COASY, TYROBP, FBLN5, PPP2R1A, PSMC3, MMP9, LYZ, LGALS1, PGM1, PLIN3, TIMP2, GNPDA1, MDH1, CAMP, PROS1, TRAPPC3, F12, ITGA8, FHL1, GLRX, GSDME, CAPZB, COPS4, S100A6, NAPRT, TWF2, USP14, ATP6V1E1, SEPTIN7, RPSA, MFGE8, NIBAN2, ESD, CFHR1, PSMD5, TTLL12, APOC4, RPS8, GET3, IGFALS, RPL11, IQGAP1, PAFAH1B2, C3, PDCD6, ERH, HRG, HARS1, CAV1, TNC, AP2B1, ATP5MK, TCP1, MAOB, TOM1, VCL, NPM1, MIF, CLTC, ITGB1, COTL1, SUB1, AZU1, APOA2, NAMPT, SAE1, PXDN, ECI1, LAMC1, FGD2, PSMA6, CTSF, ME1, ABRACL, VCP, TXN, ORM1, SERPIND1, SHBG, LY96, ITGAX, CORO7, ASPN, ADH5, TPM4, EFHD1, ACAA1, BPGM, NDRG1, GPC6, PDLIM4, LMCD1, RAP1A, IDH1, SSR4, FGB, C1S, LOXL1, A2M, S100A9, FLOT2, EPS15L1, KRT1, DYNC1LI1, SNX18, IARS1, PSMC5, PSMF1, RACK1, HBB, MTCH2, PDIA3, C4A, RPS28, MPO, EEF1D, IGFBP7, ARL6IP5, RTCA, VAT1, DEFA1, BCAM, LCP1, ACOT9, C5, PSMD12, FABP5, MAPRE1, PPP2CA, KRT10, TBXAS1, BDH2, RAB10, SERPINA7, HNRNPD, SAR1A, FBLN2, GSTK1, TBCB, HSD17B4, DYNLL2, RPS5, ARPC3, HBQ1, DHRS1, PPME1, SUPT6H, PSMC2, CHMP4B, EPB42, CCN2, POR, FUBP1, ETFA, ABHD12, CST3, ARFIP1, FERMT2, VWA1, FAH, UGGT1, F5, ALDH2, TUFM, RPS12, ECH1, STIP1, IL4I1, GP1BA, SULF1, FLOT1, CAVIN3, ACTR1A, EMILIN1, DUSP3, LSM2, SRI, FCGRT, MYO1C, PGLS, ISLR, RPS3A, PDXK, PGD, TFG, PARVA, SERPINC1, AGT, NUCB1, GRHPR, RSU1, FBXO7, CD14, CA1, PDCD6IP, B2M, WAS, AOC3, DCXR, RCN3, LANCL1, CFHR2, AHCY, TPT1, HNRNPL, HBD, LGMN, NQO2, PSMB5, DPYSL2, VWA5A, GMFG, EPB41, PGAM1, SPP1, RO60, HCLS1, IPO7, APOC2, LAP3, ACTR2, ABCC12, PPIA, OLFML1, ITIH4, SQSTM1, SDCBP, SSB, SERPINB1, STRAP, RHOG, PLG, ITGA2B, PDLIM5, GLS, BAG2, F13A1, GRB2, FBP1, S100A11, SERPINF1, RIC8A, VPS28, SERPINA1, PGRMC1, HNRNPK, BTD, ALAD, PCOLCE, CBR1, CNN1, MYOF, TMOD1, PRG4, APOH, ANXA3, C1QC, SSBP1, CPB2, ANPEP, RPL24, C9, COX7C, CLIC4, FN1, SLC25A12, CLIC1, ATP5MG, ATP5F1A, TGFB1I1, DDT, FHL3, HSP90AB1, ARPC2, PTX3, STX12, CPNE1, COPS2, TUBB4B, ILK, ADSL, CAVIN1, CACNA1G, MGP, SEC22B, MAN1A1, PRDX6, TF, ADK, SEC23A, SERPINE2, HSD17B11, PRKAR2A, MOGS, AP2A1, ZYX, NECAP2, CUL4B, RPL13, CTSB, ABI3BP, CCAR2, OSTF1, PGM5, GMFB, CAPZA2, PLD3, SNX3, EHD4, TOLLIP, MPP1, PFKP, NNMT, KNG1, DYNLL1, SORBS2, TKT, DLAT, RPL32, CRYL1, SNX2, USO1, MYH11, MTAP, KCTD12, SH3BGRL, CTSD, C2, HAPLN3, CCT7, EEF1A1, PREP, F2, ARL8B, TINAGL1, LAMB1, TXNDC17, AFM, HNRNPU, GSTM3, RAB31, RPL14, NES, LAMA5, RNPEP, KRT9, IFI30, AGFG1, KHSRP, CSRP1, ELOC, LIMS1, GATM, NCEH1, FLNA, CSE1L, S100A10, MMP12, RARS1, GNAI2, SH3BGRL3, FKBP2, LFNG, ADA2, PDLIM2, C1R, GSTP1, ACAT1, SAMHD1, ADSS1, VPS29, RNH1, RRAS, OGN, PTGES3, CFH, ETHE1, TIMP1, PDHB, CYFIP1, LMNA, MARCKS, ACSL1, SCRN1, RPL6, ORM2, PLEC, PALLD, LHPP, PSMD13, SAA4, PSMA2, AZGP1, ERP44, DNPH1, RBP4, SRP14, DBN1, SORD, SCPEP1, GAPDH, PSMD11, PDXP, CAPN1, SNCG, ARCN1, CORO1A, MGAT1, COPG1, GUSB, HPCA, GNB2, COL6A1, TUBB, RPN1, SSH1, LRPPRC, CDA, NDUFA2, RNASE4, RAD23B, PYGB, HNRNPAB, UBE2V1, COL4A1, PON1, PTGR1, NUTF2, GYPC, CD276, TAGLN, CPNE3, GANAB, RMDN1, GYG1, F11, GART, CFD, DYNLRB2, MX1, CPN1, HNRNPC, LDHB, RNASE3, SELENBP1, RTCB, APOC1, PUF60, MAP4, DPT, EEF2, SAA1, AP2M1, ALDH16A1, ATP5F1B, S100A4, APOD, RHOA, MFAP5, ELN, PLP2, COX6B1, CSPG4, COMP, DNM1L, RAB11B, TMT1A, COL1A1, C1QBP, KRT16, ITIH2, HAGH, RPS10, NDUFS3, RUVBL2, ESYT1, CCL18, G6PD, AKR1A1, NUCLEOLIN, MYL6, IFI35, SELENOP, CAP2, MYLK, HSPB1, A1BG, TIMP3, CRTAC1, PTBP1, STAB1, MNDA, RPLP2, PCMT1, CSTB, ATP6V1C1, PTGIS, PSMA4, NDUFB4, HSPE1, INHBC, CD109, F9, ALB, PSMA1, GPS1, TMEM109, COL1A2, ADIRF, ENO1, TALDO1, COL6A2, MAP2K1, AKR1B1, PSMD1, NDUFA5, MGLL, GAA, SOD3, CCT6A, BLVRB, ARPC5L, RPL30, RUVBL1, ATP6V1B2, HSPA5, RAB21, PHGDH, PI4K2A, RPL10, PRELP, GSN, HSPB6, EMILIN2, CYCS, PPT1, QPCT, IDH3A, CAPNS1, PYGL, NEK7, AKR1C4, TTR, SERPINH1, VPS35, IRAG1, LXN, SYNPO, DLST, HDGF, LASP1, H2BC5, PSAP, SORBS1, CCT2, CORO1C, GPX1, CAT, KPNB1, RPN2, CP, C1QB, FDPS, PPIC, CFB, METRNL, CAPN2, APOA1, EEF1G, RPIA, QDPR, MSN, ACTR1B, CRYZ, SRPX, KLKB1, UBE2I, RPL12, APEX1, NME2, HEBP1, PRKG1, EIF5A, PSMB4, SERPINA10, SERBP1, RPL35A, CD55, SORBS3, TIGAR, NUDT16, RPLP1, AARS1, FBLIM1, JCHAIN, LRP1, OGDH, SELENOM, APOB, MGST3, COXFA4, CALM2, CPS1, TMEM43, MDH2, GCA, CYB5R3, UBE2L6, HNRNPA2B1, TPD52L2, H4C14, DDI2, NAGK, RAB18, STOM, PSMA7, PSMA5, PSME2, SERPING1, APOL1, BLVRA, EIF3C, CORO1B, VBP1, MMP2, GSS, ACTR3, VWF, PARK7, FTL, VTN, XPO1, ANG, RPE, NDUFA9, SMG7, C4B, COL8A1, APOA5, MMRN2, TPI1, TNXB, C8B, PCBP2, COL4A2, HSP90AA1, EFEMP1, ACADM, IMMT, MTHFD1, PDIA4, TES, FNTA, CPXM2, KANK2, TKFC, REEP5, ACTN4, SERPINA5, C8A, HK3, TLN1, GNAQ, PLEKHO2, PKM, DDOST, FTH1, CRYAB, TMED10, PGM2, LSM8, ERO1A, SERPINB6, PPFIBP1, HSPA8, RTN4, TXNRD1, YWHAE, ADSS2, JUP, LTBP4, H1-0, NSF, SOD1, SND1, MYL9, PPP1R14A, ME2, ARF6, ATG3, PPIB, LGALSL, ASAH1, LBP, AHSA1, HSPA4, YWHAH, COPE, UGDH, ALDH9A1, YWHAQ, PLIN2, SMTN, MT-CO2, AMDHD2, CXCL16, COL15A1, LAMTOR3, TGM2, RPL22, OAF, LDB3, PRDX5, UTRN, ALDH1B1, C7, HP, TOR1A, LYPLA1, PRDX1, CCT5, TNPO1, C4BPA, MACF1, PRSS23, RPS6, VCAN, CALD1, ENG, LPP, CDC42, CRIP2, LGALS3BP, FGA, ALDH1A1, SCCPDH, ATP6V1G1, CPN2, ARL3, PRTN3, UBE2N, FCGBP, SERPINF2, USP5, SSR1, RPS3, DDAH2, SYNCRIP, NIT1, MFAP4, CMPK1, YWHAG, NUDT4, ARPC4, FBN1, SPARC, ITM2B, PSMB2, HNRNPH3, NOTCH3, STOML2, PTPA, ANXA1, GSTM1, TRIP6, GSTO1, ITIH3, SERPINB9, GPX3, SYPL1, LBH, ACP5, NPEPPS, STING1, ENDOD1, CLTA, OLA1, NT5C, SEPTIN9, ADD1, ATP6V0D1, ACAT2, EIF3F, PRPS1, HSD17B10, NCF1, PDLIM3, RPL4, NDUFV2, PMVK, PHB2, GGT5, C1QTNF5, LMAN2, GLIPR2, CDH13, NID1, ERGIC1, APOE, GCLM, CSK, AP2S1, TNS1, GPI, RNF114, ACAA2, CAPZA1, ANXA11, HTRA1, RAC2, IPO5, C4BPB, GC, PCK2, HYOU1, NEDD8, FGG, HK1, SERPINA6, CCT3, PLS3, RPL5, SMAD3, DARS1, HINT1, WDR1, RPLP0, CCT8, ARPC5, APMAP, DCUN1D1, ADH1B, COL14A1, EIF3E, PSMD9, EIF3I, CES1, SLC25A4, FASN, SCP2, ERP29, VPS51, GLO1, HSPD1, AK3, PLSCR3, PNPO, RAB5C, S100A8, STX7, RAB2A, TRMT112, COMT, CTSG, SNTB2, UBA1, APOA4, CCL19, NAPA, BPNT1, COL12A1, DES, UQCRC1, TPP1, IDH2, DCTN2, CA2, CD81, CXCL12, EHD2, RRBP1, HSPG2, ECHS1, PLOD1, INHBE, ANXA7, SERPINE1, MTPN, VIM, ANXA2
Column: CTM2-11-e458-s014.xlsx-Table_S2-Unnamed_2
Caption: and peptide entries used in the multiomics integration analysis can be found in Table **S2**  Supporting Information  Click here for additional data file

Genes (1092): ALDH1B1, LRPPRC, CD44, PLEC, MOGS, MNDA, CD9, C1R, DES, TUBB, C1QC, AZU1, ALDH1A1, PPIC, GNAQ, TKFC, FKBP2, RAB11B, BDH2, S100A4, MSN, OSTF1, QDPR, MAPRE1, CTSZ, APEX1, MAN1A1, AP2M1, HDGF, PRDX5, RPL32, IQGAP1, INHBE, HYOU1, LBH, COL1A2, AGT, HNRNPAB, TBCB, SELENBP1, SAR1A, PRPSAP1, FGD2, CST3, CALR, FKBP1A, VTN, SERPINA6, WDR1, IGFALS, MTAP, SORD, GCLM, SERPIND1, GLS, FGA, SLMAP, HSD17B11, GLRX, GMFB, PSMC2, LCP1, HAPLN3, IMMT, CSK, SNX2, PHGDH, TPP1, ABRACL, SERPINE2, APOA1, NAPRT, RUVBL1, ACTR1B, ITM2B, NDUFB4, BLVRB, EFHD1, ABI3BP, BGN, CORO1A, MTPN, SMG7, A2M, PSMD3, PUF60, EIF3E, PDLIM5, C5, SRPX, PSMB10, FHL3, MYH9, HINT1, ERGIC1, RPL6, C8G, PSMD6, PSMC5, ARL8B, HSP90AB1, PON2, SQSTM1, NUTF2, GAA, C8A, TXN, MFAP5, TPT1, KLKB1, LGMN, NNMT, RPLP2, CYCS, VPS29, GNB2, LY96, PCMT1, COL6A3, AKR1A1, LPP, IPO5, ME2, ADH5, COL18A1, GSTK1, CD81, PTBP1, TPD52L2, APOC4, GSDME, HNRNPA1, ENO1, APOE, ARFIP1, FLNA, SERPINB1, SERPINA4, FLOT2, RO60, PSME2, DUSP3, NDUFA2, MT-CO2, PON1, PLS3, ITIH3, MTHFD1, RPL24, C7, TSPO, ANXA1, MMP7, C4A, HEBP1, FAH, CTSB, GSTM1, PSMA6, LGALS1, ELANE, EIF3I, ADH1B, FGG, CMPK1, EEF1A1, APOL1, ACAA2, THBS1, AK3, HSPB6, PPIA, COPS2, H4C14, MYL9, ACSL1, ACTN1, TOM1L2, NDUFA5, ERH, SH3BGRL, SERPINF2, HPRT1, EPHX1, NAPA, KRT10, RPS12, KRT9, C1S, COMMD5, CYFIP1, CA1, IGFBP3, CNN1, S100A11, ATP5F1A, HSPB1, PGM2, SERPINA7, NSF, ANXA11, DBN1, PLTP, PLOD1, IDH1, ALAD, USP14, SYNCRIP, IGFBP2, SERPINA1, PSAP, DLAT, ANPEP, PKM, POSTN, ARPC1A, BPGM, CFHR1, VWA1, PSMD1, HTRA1, VBP1, PLP2, MYO1C, MMRN2, PSMD5, PSMA7, YWHAH, FABP5, ATP6V1G1, HK3, NARS1, PRKG1, CTSF, SERBP1, LYZ, USP5, FCGRT, CHMP4B, CFB, CNDP2, CRTAC1, ADD1, CHST14, MYH11, PRDX6, ADIRF, ITIH4, FTH1, PHB1, AHSA1, HSPB7, GSTO1, RAD23A, LIMS1, EMILIN2, TUBB4B, PPME1, ADK, SNTB2, SNRPE, PABPC1, EEF1G, ETFA, COMP, ABHD12, SEC23A, EHD2, PSMB4, SPARC, RNASE4, RPL14, C6, PEA15, FBP1, TXNRD1, NDUFA9, RPS8, VASP, VPS28, RNH1, PCOLCE, F9, AHSG, HCLS1, DLST, HLA-DRB5, BKGD, RRBP1, CAVIN1, TRMT112, SLC2A1, IARS1, TLN1, APOF, FMOD, RPE, CAV1, PGM1, SERPINB9, UBA1, GATM, RPIA, C2, CPB2, CNN2, FLOT1, MDH1, CCT2, RPN1, SOD3, RAN, MMP12, AEBP1, LYPLA1, CRYAB, CFD, PSMD13, RPL10, CLIC4, RAB2A, PDCD6, RAP2B, LASP1, CD276, AZGP1, GPI, FRZB, CAT, USO1, COL8A1, TF, ASPN, HNRNPC, DPYSL2, PGK1, SUPT6H, NOTCH3, FBLN2, TXNDC17, CSE1L, TRIP6, APOA2, PLAA, LOXL1, AHSP, VWF, GSTM3, SELENOP, DYNC1H1, RAD23B, APOC1, PYGL, SERPINC1, UQCRC1, TRAPPC3, ANXA3, ARL6IP5, NUCLEOLIN, LGALS3, PSMB5, FBLIM1, GART, HSPE1, TGM2, RIC8A, MYLK, ATP5F1B, ATP6V1B2, APOH, HNRNPH3, CBR1, INHBC, RAB18, CAV2, UTRN, RPS3A, CD55, COX5A, MDH2, CORO1B, ECI1, COL4A2, ITGB2, COMT, CAP2, KHSRP, COX6B1, AMBP, CSRP1, IDH2, HNRNPL, PARVA, RPL22, ADSS2, PRDX3, TMEM109, ACADVL, EFEMP2, PAFAH1B2, RAB1A, ELN, CXCL12, RPL11, EMILIN1, ESD, MVP, ATP6V1H, AP2A1, EIF6, WAS, ABCC12, PRMT5, BCAM, NAMPT, HNRNPF, FDPS, CACNA1G, MGST3, CPQ, SORBS2, ARF6, CDC42, SLC4A1, VWA5A, PCOLCE2, LDB3, CAP1, OAF, PROS1, RAB5C, NAP1L1, FN1, HSPA4, COPE, GYG1, OLA1, AMDHD2, PRG4, PSMC3, CCT3, NPEPPS, SAE1, NUDT4, PDLIM4, NDRG1, LMNA, FUBP1, AK1, PRSS23, VPS51, CYB5R3, JCHAIN, EFEMP1, PFN1, PDCD6IP, EEF1B2, SUB1, ANXA2, CDH13, DDAH2, APOD, PGLYRP2, RPLP1, MTCH2, HRG, CORO7, RTN4, HSPG2, DCXR, APCS, PREP, PSMD2, FGB, S100A9, GPC6, UBE2N, GSTP1, IRAG1, FBN1, CXCL16, ECH1, BPNT1, RPS6, HP, HNRNPD, SMTN, ARPC4, CTSG, ACO2, WARS1, ANXA5, STAT1, RPL35A, KCTD12, FBLN5, SERPINH1, SRI, PSMA5, LGALS3BP, LUM, ADAMDEC1, CFL1, CRIP2, TIMP1, GCA, NAGK, GUSB, DDOST, COTL1, QPCT, PSMD9, CAPN1, CS, DYNLL2, RPL4, COL1A1, PSMB2, PDLIM2, SPR, MGAT1, ACAT1, SDCBP, KRT1, ASAH1, PSMD11, PCBP1, ITIH1, HBD, HPCA, MGLL, LANCL1, CCT7, GC, IFI35, SH3BGRL3, S100A10, PDXP, PSMD12, ESYT1, ALB, ILK, MARCKS, SNX18, PSMB3, SLC25A4, NEDD8, LSP1, MYOF, FCN3, GSTT1, UBE2I, ARL3, HBA2, TWF2, LBP, HMOX1, IPO7, NIT1, TAGLN, LRG1, CANX, STX12, GNPDA1, APMAP, MAP1B, PPIB, CNN3, ATG3, NIBAN2, ECHS1, PPFIBP1, TOM1, CAST, RMDN1, DYNLL1, CSF1R, PPP1R14A, GNAI2, DBI, PMVK, STIP1, CAPG, GPX1, AKR1C4, CP, GET3, SEPTIN7, SERPINB6, SND1, AHCY, TGFBI, PGAM1, PLIN2, LAMA2, MFAP2, C1QB, TFPI, PPP2R1A, TES, ADSS1, EIF4H, UBE2L6, MYL6, GLIPR2, KRT16, YWHAG, DDT, CTSD, FBLN1, GSS, PPT1, OGDH, PALLD, HARS1, VCL, SSB, CLTA, ITGA8, FHL1, RCN2, CUL4B, G6PD, NUDT16, COL14A1, GNAS, DBNL, CCT8, C1QTNF5, ITIH2, FNTA, ATIC, ACLY, SEPTIN9, AOC3, CAPZA2, RPS28, REEP5, EEF2, MACF1, TTLL12, PSMA2, POR, RAP1A, ACTG2, CLTC, GANAB, SLC25A24, JUP, RNASE3, CRYZ, BANF1, PTGR1, HLA-DQA1, ME1, S100A6, CSPG4, CCT4, MGP, LRP1, PNPO, ATP5MG, MIF, ALDH16A1, RPS5, PDIA3, PSMB1, ANG, SERPING1, DPYSL3, TGFB1I1, NDUFS3, CPN2, EHD4, DCN, IFI30, LMCD1, FIS1, HK1, DDI2, SYPL1, ERP44, GRB2, AKR1B1, FBXO7, DNM1L, CPNE1, ITGAM, PLG, DHRS1, PGD, TNPO1, DDX3X, MYO1D, ETFB, CD109, ARPC5L, TIMP3, HNRNPK, TKT, PEPD, CAPN2, C4B, RAB21, LFNG, PLSCR3, ATP5MK, PYGB, BLVRA, RNPEP, TOLLIP, ETHE1, APOA4, DCTN2, F5, PRELP, SYNM, LTBP4, CCT5, ORM2, DYNLRB2, QSOX1, ATP6V1A, ACAT2, CFH, TPM4, CAMP, PSMA4, RNF114, F12, CAPZA1, RACK1, RPL13, TMOD1, XRCC6, EIF3F, CCN5, TNXB, RAB10, RUVBL2, AARS1, PDLIM3, SFXN3, CLIC1, YWHAE, CALD1, LAMB2, SNRPD3, F10, LHPP, TALDO1, CPN1, ALDOA, TIGAR, COL4A1, CDA, ATP5MGL, LMAN2, LAMTOR3, UGDH, APOC2, TUFM, CD14, SPP1, CALM2, AHNAK, F11, GSR, SAA4, ARF1, GPX3, EIF4A1, CORO1C, SEC22B, ELOC, EIF5A, PLD3, ANP32B, COPS4, STAB1, PRKAR2A, ARPC5, VCAN, ITGA2B, CCAR2, XPO1, ARPC2, CRYL1, RPL5, RPL30, MFGE8, BAG2, CSTB, COXFA4, ISLR, SORBS3, TNS1, PSMA1, PDIA4, COPG1, PTPA, CD5L, HADHB, SSR4, MPST, RCN3, CCN2, TTR, VPS35, H2BC5, APOB, LSM2, CCDC80, SPTA1, F2, SNX3, SELENOM, NES, PPP2CA, TPI1, GFUS, ACO1, GSN, PGM5, PSMF1, ZYX, SERPINA5, RPL12, PRPS1, LTBP1, FTL, LAMC1, METRNL, C3, H1-0, CPNE3, LTBP2, SSBP1, STX7, COL15A1, ATP6V1C1, SOD1, RRAS, HNRNPU, CMBL, ATP6V1E1, HMGB1, GDI1, RBP4, C8B, C9, COL6A2, ALDH2, APOA5, PHB2, DPT, SQOR, RTCB, DSTN, RHOG, FHL2, PDHB, TMT1A, C4BPA, EPB42, IGF2R, YWHAQ, EPB41, AP2S1, BTD, RAC2, VAT1, SSH1, COL12A1, UGGT1, UQCRC2, NME2, SNCG, DEFA1, NCEH1, CES1, PARK7, AGFG1, LAMA5, GM2A, GLO1, FABP4, DGKA, ACTN4, RARS1, AFM, OLFML1, KNG1, SERPINA10, ATP5PO, ATP6V0D1, TNC, TYROBP, SORBS1, PTGES3, A1BG, SCCPDH, MAP4, CLU, HNRNPA2B1, TFG, APEH, F13A1, ARHGAP1, PTX3, AP2B1, ACAA1, ARPC3, GP1BA, PRDX1, VIM, CAVIN3, HBQ1, DYNC1LI1, SSR1, ACOT9, LDHA, GRHPR, VDAC1, STING1, FASN, ALDH9A1, LAMB1, NPM1, OGN, PFKP, PTGIS, SULF1, SERPINE1, PDLIM7, SAA1, ORM1, ARHGDIB, CCL19, MFAP4, LSM8, ERO1A, NECAP2, CCT6A, TCP1, ABHD14B, SMAD3, SYNPO, NIBAN1, HBB, UBE2V1, PAFAH1B1, STOML2, ACP5, IGFBP7, EEF1D, ANXA7, NT5C, CUTA, GPS1, SRP14, PDXK, FERMT2, PGRMC1, SCRN1, HSPA8, TBXAS1, MMP9, NPC2, SOD2, CPS1, COX7C, ITGB1, HSD17B4, SLC25A12, PPP1CB, GDF15, TMEM43, ECM1, ENG, PXDN, RPSA, PI4K2A, PLEKHO2, HADHA, ACTR2, APOC3, KANK2, ITGAX, ACTR3, B2M, SPTAN1, FCGBP, TMED10, SAMHD1, HSP90AA1, MPP1, GAPDH, NEK7, MPO, PCBP2, CAPZB, STOM, HSPA5, STRAP, C1QBP, SCPEP1, PFN2, EIF3C, GGT5, THBS2, NQO2, RPLP0, CLEC3B, DCUN1D1, RAB31, ARHGDIA, ARCN1, MX1, LTA4H, LXN, TINAGL1, GPNMB, SCP2, SBSPON, ENDOD1, CFHR2, TMED9, NCF1, CPXM2, CAPNS1, NDUFV2, LDHB, ZBTB40, GMFG, HAGH, PLIN3, EPS15L1, SHBG, ADSL, RPS10, GYPC, SERPINF1, MAOB, DCTN1, RPN2, RHOA, PRTN3, DARS1, NUCB1, TOR1A, LAP3, IL4I1, IDH3A, S100A8, P4HB, ACP1, COASY, CCL18, PRG2, VCP, MAP2K1, PDLIM1, HSD17B10, SLC25A11, C4BPB, HSPD1, MMP2, PGLS, LGALSL, DNPH1, HEBP2, PCK2, ACTR1A, RSU1, ADA2, HAPLN1, CD59, NID1, HPX, KPNB1, EIF2B2, TIMP2, COL6A1, LPA, APRT, CA2, ERP29, RPS3, H1-2, RTCA, ACADM
Column: CTM2-11-e458-s014.xlsx-Table_S2-Unnamed_6
Caption: and peptide entries used in the multiomics integration analysis can be found in Table **S2**  Supporting Information  Click here for additional data file

Paper: PMC8236116 (part 1 of 2)
